Paper: PMC9677915
Source: Rummagene, which extracts columns of genes from supplementary tables. Genes are given as human symbols even where the study used another organism, and not in the table's order.

Column: 13073_2022_1127_MOESM2_ESM.xlsx-Table_S3_LigandReceptorInt-Receptor_ApprovedSymbol
Caption: expected, ECM-related pathways were the most highly enriched in the ECM-High matreotype (Additional file **2**)  Additional file 2: Table S1. Differentially Expressed Hallmark Pathways in ECM-High vs ECM-Low Tumors. Table S2. Differentially Expressed MSigDb C2 Pathways in ECM-High vs ECM-Low Tumors. Table S3. Ligand-Receptor Interactions in ECM-High vs ECM-Low Tumors
Genes (112): GP1BA, ITGB4, AQP1, SDC3, CD44, COL17A1, SDC2, ITGA7, TLR1, NEO1, PDGFRB, NOTCH3, ROBO4, ITGA9, LRRC4, TSHR, CD47, GPC4, TLR4, FZD8, ITGB1, LRP5, ITGA2B, PTPRB, ITGA6, LGR5, ADORA2B, CATSPER1, ERBB4, LY96, UNC5C, ROBO2, MERTK, ZNRF3, CHRM3, PTPRF, LGR4, BCAM, ITGA8, PTPRS, LRP6, FZD5, SDC4, FZD6, ITGA11, TYRO3, DDR1, ITGA2, SIRPA, ITGAM, CAV1, DDR2, COL13A1, ITGA1, NECTIN4, CACHD1, ITGA4, CD93, SELP, SELL, ITGAV, SDC1, MET, PLSCR4, ITGA3, LRP4, UNC5B, DCC, ITGB7, FLT4, CD151, AXL, ITGB8, PLAUR, ATP1A3, CDON, NOTCH1, IL17RC, UNC5A, CNTN1, NOTCH4, SCARB1, LINGO1, CD36, ITGB2, TNFRSF11B, VLDLR, KDR, EGFR, NTRK1, LGR6, FZD3, LRP1, PTPRZ1, TLR2, ITGB5, ITGB6, ROBO1, UNC5D, MUSK, MAG, FGFR1, GPC1, NT5E, C5AR1, RPSA, LRP8, TMPRSS6, CD79A, LRRC4C, ITGA5, ITGB3

Column: 13073_2022_1127_MOESM2_ESM.xlsx-Table_S3_LigandReceptorInt-Ligand_ApprovedSymbol
Genes (76): NID1, ECM1, DCN, BGN, LAMA2, COL18A1, EFEMP2, COL1A2, TNC, COL1A1, RSPO1, COL5A2, COLQ, MFAP2, MFAP5, HSPG2, COL6A2, SLIT3, FN1, FBLN2, COL4A2, COL14A1, NTNG1, LAMA3, LTBP1, LAMC1, GAS6, IGFBP4, COL11A1, CTHRC1, RSPO3, PAPLN, COL6A3, ANOS1, THBS1, LAMA4, FBLN1, NID2, NTN1, COL4A4, EFEMP1, COL6A1, SPON2, RSPO4, LAMA1, VWF, SLIT2, CCN2, CCN1, RELN, LAMC2, COL9A2, LAMC3, COL5A3, COL5A1, THBS2, LAMB1, MFGE8, LAMA5, AGRN, COL3A1, VCAN, NTN4, ZP3, FBN1, NTNG2, LAMB2, COL4A3, EDIL3, COL4A1, COL8A1, NTN3, IBSP, LAMB3, LTBP3, RSPO2
